Paper: PMC12233148
Source: Rummagene, which extracts columns of genes from supplementary tables. Genes are given as human symbols even where the study used another organism, and not in the table's order.

Column: v1.xml-Table_1-Gene_symbol
Genes (36): AP3B1, AP3D1, ATP7A, BLOC1S3, BLOC1S6, CLCN7, CTNS, DCT, DTNBP1, EDN3, EDNRB, GPR143, HPS1, HPS3, HPS4, HPS5, HPS6, KIT, KITLG, LRMDA, LYST, MC1R, MITF, MLPH, MYO5A, OCA2, PAX3, PMEL, RAB27A, SLC24A5, SLC45A2, SNAI2, SOX10, TPCN2, TYR, TYRP1
